Paper: PMC12134161
Gene lists read by software from the paper's tables and supplementary files (Rummagene). Names were converted to human gene symbols, whatever the organism studied; row order is not kept.

Column: 41598_2025_Article_4720.nxml-Table_4-Function
Genes (10): ATP5PF, F10, F11, F12, F2, F3, F5, F7, F8, F9
